Source: Rummagene, which extracts columns of genes from supplementary tables. Genes are given as human symbols even where the study used another organism, and not in the table's order.

Genes (16): BRCA2, CCND1, ERCC1, ERCC2, ERCC4, ERCC5, MGMT, NBN, PARP1, POLI, TP53, XPA, XRCC1, XRCC2, XRCC3, XRCC4
Column: 1476-069X-10-S1-S16.nxml--Gene
Caption: risk of cancer, so much so that they behave as Mendelian dominants (see Fig. **2**)  Several low penetrance cancer genes are those involved in DNA repair. From Vineis et al. [38]BRCA2CCND1ERCC1ERCC2ERCC4ERCC5MGMTNBNPARP1POLITP53XPAXRCC1XRCC2XRCC3XRCC4

Paper: PMC3236372
